Paper: PMC13634550
Source: Rummagene, which extracts columns of genes from supplementary tables. Genes are given as human symbols even where the study used another organism, and not in the table's order.

Column: ALR-16-1094-s001.pdf-1-CCR4
Genes (6): CCR1 CCR2 CCR3 CCR5 CCR6 CCR7

Column: ALR-16-1094-s001.pdf-2-Unnamed_0
Genes (15): CCL1 CCL13 CCL18 CCL2 CCL20 CCL22 CCL23 CCL24 CCL27 CCL28 CCL3 CCL4 CCL5 CCL7 CCL8
